Source: Rummagene, which extracts columns of genes from supplementary tables. Genes are given as human symbols even where the study used another organism, and not in the table's order.

Genes (1202): HOXA4, ZBTB18, SOHLH1, ZNF23, TEAD1, SCX, NHLH2, PPARA, TBX20, CDX2, CTCF, E2F2, HOXD11, MYC, FBXO41, USF2, GBX2, IRF8, ZNF655, HIC1, NR2C1, DMTF1, ZNF488, ELK3, MAD1L1, MYSM1, HOXC5, THAP12, GCM1, DRAP1, MTA1, ZNF165, POU1F1, ZBTB46, IKZF3, GSX1, ZKSCAN2, ELF2, HSF2, ZNF813, USF3, ZBTB10, CDIP1, SMARCC2, ZNF180, ARID1A, TFAP2C, TCF4, FOXG1, NUFIP1, LHX9, SOX13, PPARG, ZFHX2, NFKB2, ZNF581, NR2F2, OVOL3, FOXR1, TFAP2D, ZBED4, DLX2, MBNL3, PTF1A, ZNF692, ZNF865, ZNF26, ZNF215, ARID5B, VSX1, ZNF362, DLX4, PBX3, GTF2I, ZNF8, TFCP2L1, ZNF454, ZBTB8A, HESX1, ZNF197, NFATC3, MIER1, SPIC, TCF7L2, MTA3, ZNF516, MYB, TGIF1, PRDM14, TEAD3, ZNF532, KLF12, ZNF592, GATA5, NKX6-3, ZNF541, GFI1, ZNF664, ELF3, NR4A2, IKZF4, ELF1, THAP7, KLF11, ZNF34, SREBF2, SIX2, NR2F1, ZNF404, SHOX2, TULP3, POU2F3, DMRTA1, TERF2, ZNF467, ZNF696, FOXO3, JARID2, FOXL2, ZFP37, SP2, ATOH8, TBX10, DNAJC1, ZNF503, DMRTC2, TLX2, CERS6, BCL11A, ZNF143, ETV1, SOX7, HAND2, ZC3H4, ONECUT3, PEG3, MYOG, FOXP1, EP400, L3MBTL3, ZNF22, HLX, NFATC2, POU6F1, ZBTB3, ETV2, ZIC1, MBNL1, SP6, TFAP4, AEBP2, TFAM, FOXE3, ZNF831, USF1, ZBTB22, NFAT5, POU5F1, MYCBP, ZBTB43, FOXJ3, GRHL2, ZNF557, ZNF740, ZHX3, ZNF438, KLF15, HMGA1, ZBTB37, DLX1, SLC9C1, DMRT1, LHX4, TCF15, NFIX, NFKB1, SMAD3, PIAS4, ZNF304, ONECUT2, GTF2IRD1, ZNF496, ZSCAN29, ZNF704, LRRFIP2, LHX6, ZNF529, SMAD7, PAX6, ZFP92, PRDM8, MSX2, MIER2, HOMEZ, KLF17, PRDM1, HOXA7, NKX2-8, HOXB3, PAX2, ELF4, ZBTB14, DBX2, ZMAT1, ZFP91, FOXI3, BMAL1, TCF21, SOX8, ZNF787, EGR1, ISL2, TOX3, KLF6, ZNF382, SMARCC1, DMRT2, PPP1R10, POU3F1, ESX1, CPSF4, CHD4, MSC, MLXIPL, ZFP36L2, ETS1, SSRP1, MXD1, ZNF599, ZNF112, ZNF654, ZNF331, HOXB4, MIS18BP1, POU3F3, HMBOX1, E2F1, RCOR1, FOXE1, FOXC1, FOXO4, FIZ1, FOXH1, SOX10, ZNF461, NR1D2, TP63, E2F7, ZC3H13, TCF7L1, ZNF518B, GLI2, ZNF451, TFAP2B, POU2F2, SATB2, TRPS1, ARID3B, PAX1, MYCL, GCFC2, GABPA, KLF9, LHX3, IRF9, VAX2, TOX4, PAX4, HOXA1, PLAGL1, NR1I3, PAN3, SPDEF, MITF, ZC3H7A, ZNF518A, HOXD8, FOXD3, RFX6, KCMF1, RARB, HOXD1, ZNF879, THAP3, ARID3C, FOXP4, TULP4, EVX2, TSHZ2, CLOCK, ZNF260, ARID5A, TFDP2, MIER3, SMARCA5, DEAF1, ZFP14, ZNF672, TP73, TFIP11, PAXBP1, RREB1, NCOR2, SOX12, HOXB13, KLF7, ZNF646, TCF23, ZEB2, ZNF367, SP110, OLIG1, THRA, MNX1, MECOM, ZNF277, BCL6B, POLE4, ZNF394, ZIC5, SREBF1, GLIS3, ZBTB5, ZNF674, TSC22D1, AHR, ZNF157, ZNF74, MYRFL, NEUROD2, POU2F1, SP7, TADA2B, NFIA, ZNF629, BCL11B, ZNF366, PARP12, GMEB2, DZIP1, STAT2, FOXJ1, NANOG, TERB1, NKX3-2, NR6A1, HOXA11, HOXC11, HOXD12, HES6, ZNF446, NKX1-1, MBNL2, FOXB1, MTCL3, CAMTA2, ZNF175, GMEB1, ZNF554, HES5, HES3, ZNF784, ADNP, ZNF565, EN2, TSHZ1, ESR1, HAND1, MYT1L, MAEL, ZNF484, ZNF202, FOXP2, RBAK, ZBTB42, FOXO1, TBX21, RBPJ, CERS2, ZNF683, SMAD1, FOXK1, SNX29, ZBTB7A, GATAD2B, SNAI3, PBX1, STAT6, BHLHA9, ZNF398, PAX5, ZNF829, CREBZF, BNC1, ZNF771, MEIOSIN, ZNF276, ZSCAN10, MEOX2, KLF8, HELT, ZNF7, ZNF526, INSM1, AIRE, ZNF699, MXI1, ESRRA, HOXB7, LBX1, NKX2-3, HOXA9, HMX2, VEZF1, RC3H1, ZNF239, ZNF746, SOX9, OSR1, KLF5, ZNF628, YY1, RUNX1, ARID1B, HOXD9, NCOR1, RUNX3, ZBTB48, ZBTB25, MSX1, HOXB2, ZBTB47, FOXD1, MBD4, ZNF623, OVOL1, ZNF329, HEY2, CIC, NR4A3, HMG20B, HNF4A, CBFB, GATA4, POU3F2, MAZ, IRF2, ZNF624, ZFPM1, GLI3, MXD3, TBX4, ZBTB8B, ZNF444, NR4A1, ZMIZ1, SP9, HOXC13, OTX1, KLF4, ASCL4, FLI1, SIX1, REPIN1, TCFL5, HES7, NFYA, ZSCAN20, MYCN, KLF14, ARX, HOXC12, TOE1, FOXN2, FOXO6, IRX4, ZNF358, ZNF25, ZNF575, PKNOX1, TFAP2A, ZNF317, HNF1B, EGR2, NPAS1, DMRTA2, HMGXB4, E2F6, SOX17, ZKSCAN5, ZNF653, UNK, MBD6, RXRB, ZNF684, MGA, ZEB1, SIX4, RNF113A, ZC3H3, GRHL3, ZSCAN30, ZNF583, HOXC9, HOXC8, NPAS2, DACH2, ZC2HC1B, HOXC4, EHF, HOXC6, TSC22D4, ZNF341, RAX, OSR2, DR1, PPARD, ZXDC, PRRX1, NKX2-5, RARA, ZBTB9, THAP11, EMX1, FOXJ2, ZNF322, PITX1, MTF1, ZNF668, SETDB1, NCOA3, HOXD4, ZNF189, RUNX2, RFX7, HELZ, THAP2, ZNF891, HOPX, ZNF570, ZFP57, HOXD10, GLI1, ZFP3, ZIC2, THAP5, HOXB8, NOTO, MTA2, ZNF445, RELB, UBTF, SRF, FEZF1, ZNF311, ZNF691, L3MBTL1, FEZF2, GSC, KLF16, TBX2, GLMP, MEIS3, LHX2, ISL1, SOX30, ZNF410, RFX8, REL, FOXA1, SHOX, ETV6, ZBTB40, ZNF408, ZNF687, SOX6, PRDM5, SP140, ZBED5, TEAD4, ZBTB17, EOMES, ARID2, CHD3, ZBTB38, NR5A1, FOXI1, ZNF512B, KMT2C, FEV, ZNF524, NFYB, HES1, POU4F2, ZNF648, UNCX, RARG, MYNN, IRF7, ANHX, TBX3, PRDM15, ZBTB39, EN1, ZC3H7B, ZNF354A, ZBTB49, PRDM13, SOX4, ZKSCAN4, ZNF512, NKX2-1, PLAGL2, ZNF169, NR1H3, TOX, GZF1, SP4, TWIST2, ZNF852, LHX5, NEUROG3, FIGLA, ZNF319, ZNF582, NR1H2, SUB1, ZFP41, SIX3, MKRN2, ONECUT1, THAP10, LENG9, SALL4, SMARCE1, TBX15, ARNT, PRR3, MYBL2, NEUROG2, ZNF777, HMGB1, NR2E3, DLX6, NR2E1, SP1, ZNF283, CUX2, FOXM1, DNAJC2, ZNF414, THAP4, SOX5, TBXT, ZNF821, ZNF644, YBX2, DMBX1, ERG, ZNF35, ZBTB4, HOXB5, HOXB9, ZFP62, ZBTB20, ZNF236, CCDC54, SGSM2, NFATC1, ZNF114, ZNF800, PRDM4, ZNF569, CSDC2, ZBTB35, SMAD4, HEYL, CRAMP1, FOXF1, HIF3A, ARNT2, LITAF, IRX6, ZNF79, SOX11, LMX1B, HOXA13, HIVEP1, KDM5B, ID3, U2AF1L4, OTX2, ZNF282, ZNF235, NRF1, TERF1, HSPA14, ZNF274, AR, EMX2, NR3C1, MNT, LEF1, RORC, PITX2, ZMIZ2, MXD4, RFX4, ZHX2, ZBED6, MBTPS2, ZNF384, ASCL3, GATAD1, ZNF135, E2F3, ZBTB45, ZNF579, E2F8, NR2C2, ZNF140, ATF7, PHOX2B, PRDM6, TEAD2, ZNF792, BAZ2B, ZFHX3, RFX1, RBM22, RXRG, ZFP90, WIZ, TULP1, PHOX2A, ZNF639, ZNF703, MKRN3, HMGA2, NFYC, ZFP69, PKNOX2, SP8, DUS3L, GATAD2A, NR1D1, HIVEP3, POU3F4, ZBTB21, BHLHA15, ZNF580, TRERF1, ID2, THAP8, ZNF12, ZNF770, ZNF248, ZNF10, ZNF618, SLC2A4RG, KLF10, STAT1, THRB, TAL1, NUP42, NCOA1, WT1, TIPARP, SNAI2, ZNF711, MEIS1, SOX21, ZNF641, ZFAT, RELA, ZFP1, KLF2, PDX1, SETDB2, TTF1, TWIST1, ZNF132, MEIS2, ZFP36, ZNF397, YBX1, ZNF613, KMT2D, GATA3, ESRRG, ZNF713, RBM26, HHEX, ZNF292, ZNF805, LHX1, BMAL2, ZNF827, AHRR, CSRNP1, SATB1, BHLHE40, SALL1, ZNF333, YBX3, ZNF783, GRHL1, ZNF146, MLX, HOXD13, HINFP, ZMAT5, ZNF436, LEUTX, MIDEAS, ZNF45, ZFP36L1, CCDC124, ZNF614, TCF12, NIN, IKZF5, SALL3, SIX5, TBX18, MEF2D, VDR, ZHX1, ZNF652, GATA2, HES2, ZNF286A, NR2F6, ZBTB6, FOXF2, IRF1, ZNF81, ZNF300, NKX3-1, CERS4, ZNF213, CUX1, ZNF507, ARID4A, SOX15, ASCL1, PRRX2, HOXA5, NR1I2, MEF2A, LMX1A, ZNF574, ZNF789, ARID4B, PITX3, ZNF511, GFI1B, CDC5L, IKZF2, ZBTB2, LRRFIP1, RCOR2, IRX1, IRF3, ZBTB44, ZBED3, NSD2, NKX6-2, TFE3, ZNF181, SMAD6, ZNF697, FOXP3, HMG20A, KLF13, TFEB, TBX19, ZNF48, BARHL2, HNF1A, ZBTB1, ZNF3, SPIB, FOXA2, BNC2, RBPJL, DBX1, ZBTB7B, EGR3, PRDM2, THAP9, ELK1, MESP1, MZF1, ZNF576, DMRT3, TUFT1, HMGB3, SOX14, GATA6, VSX2, TSC22D2, PATZ1, RERE, IRF5, ASCL2, RFX5, SAMD11, SOX2, ZNF263, ZNF596, ZSCAN23, HIC2, ZBTB34, ZNF527, ZNF385A, ZNF76, ERF, ZNF597, HSF4, HSF1, ZNF174, ELK4, ZBTB16, GATA1, TLX3, TSC22D3, ZNF212, E2F4, RNF138, DMRTB1, ZBTB7C, ZNF84, CTCFL, GLIS2, ESRRB, TFAP2E, PIAS1, NCOA2, FOXA3, INSM2, ELF5, GSC2, PLAG1, SOX18, NEUROD1, ZFP64, ZNF835, ZC3H6, ZNF19, ZNF275, ETV3, MEOX1, NFXL1, ZSCAN12, ATOH7, CCDC85B, FOXS1, ZIM2, HMGB2, GLIS1, ADNP2, NFX1, MKRN1, TCF24, POLE3, ZFP42, ZNF200, HBP1, SNAI1, CARHSP1, ZKSCAN1, DACH1, NEUROD4, ZNF774, TBX5, IKZF1, ZNF148, ZZZ3, CSRNP3, ZNF710, PIAS3, TP53, MLXIP, ESR2, PRDM16, TFCP2, NPAS3, BHLHE23, BARX1, ZNF521, ZBTB41, BCL6, SMARCA1, RXRA, ZSCAN26, PGR, HMX3, ZNF32, ZNF772, MAX, ZSCAN25, HOXC10, RORA, TULP2, SP3, ZNF782, SMAD9, ZRSR2, ZNF423, CERS3, HEY1, UBP1, ZNF660, RCOR3, SMAD5, MYBL1, SPI1, NKX2-6, BARX2, PIAS2, ZC3H10, SIM2, NR5A2, RORB, ZNF182, NSMCE2, ZNF214, MEF2C, TBX6, ZNF335, THAP6, DLX3, ZNF775, ZBTB24, ZNF41, ZNF483, EVX1, ZNF449, BBX, ZNF513, CSDE1, IRF4, FOXD2, HMGXB3, TFEC, NFIB, MBD2, TRMT1, MESP2, SIX6, ZNF296, SP5, STAT4, FOXQ1, ZFPM2, FOXN4, VAX1, HMX1, CDX1, ZNF219, ZC3H8, ZNF572, GLI4, ZSCAN9, NFATC4, FOXL1, TBX1, IRF6, ZSCAN31, ZMYM6, HNF4G, NFIC, ZNF177, ZNF184, PAX3, ZNF18, SCAND3, ETV5, HOXB6, HOXA2, GBX1, ZBTB12, ALX1, HDX, ZNF287, TAL2, E4F1, MYPOP, UNKL, PROX1, PAX8, ZNF667, GTF3A, HOXA6, ZBTB26, HSF5, ZNF316, TBR1, HES4, ZNF473, U2AF1, ZGPAT, NKX6-1, BHLHE41, ETS2, SIM1, HMGB4, SALL2, IRX3, TADA2A, TCF3, MECP2, FOXN1, LYL1, MBD3, LHX8, ZNF281, ZC3H15, RBM27, CHRAC1, MYT1, BHLHE22, ZBTB11, TFDP1, REST, ARID3A, HOXA10, BAZ2A, STAT3, CAMTA1, HOXD3, ZIC4, ID1, NOBOX, KLF3, PMS1, SMAD2, TLX1, FOXK2, ZNF536, ID4, SANBR, ZBTB32, TOX2, RLF, FOXN3, RC3H2, PAX9, NPAS4, ZFHX4, ZNF391, ETV4, SNAPC4, KDM5A, MKX, ZNF469, DHX57, OVOL2, DLX5, KAT7, ZFX, ZNF205, SCRT1, ZNF142, ZNF584, ALX3, JAZF1, ZGLP1, ZNF407, ZIC3, PRDM10, ZNF217, ZBED1, TCF7, CSRNP2, POU4F1, NR3C2, SOX1, ZNF768, THAP1, HOXA3, HIVEP2, E2F5, ZNF70, FOXR2, PAX7, TSHZ3, KDM5C, TUB, IRX2, ZSCAN2, WDHD1, IRX5, PBX4, ZNF567, RFX3, FOXC2, NKX2-2, KLF1, ZNF605, NR1H4
Column: mmc2.xlsx-TFs-Gene_ID
Caption: had 672, 2041, 677, 743, 681, 902, and 450 DEGs, respectively (Figure 1F and **Table S1**)  Table S1. DEGs in major testicular cell populations, related to Figure 1

Genes (18): NAMPT, RETN, F2, ADM, LGALS9, MIF, PROS1, PDGFA, GRN, VEGFC, PSAP, INHBA, PLG, TNF, PTN, GAS6, IGF2, MDK
Column: mmc10.xlsx-Sheet1-ligand
Caption: cells were found to interact with somatic/germ cells by paracrine/autocrine signaling (Figure 7D and **Table S9**)  Table S9. List of ligand-receptor interactions of buffalo testicular cells, related to Figure 7

Genes (24): CALCRL, FLT4, LRP1, CD44, INSR, CAP1, SDC4, CALCR, ACVR2A, TNFRSF1A, GPR37, NUCLEOLIN, PDGFRB, PTPRC, TLR4, SDC2, F2R, TNFRSF1B, IGF1R, SORT1, TYRO3, KDR, PDGFRA, PARD3
Column: mmc10.xlsx-Sheet1-receptor

Genes (10): NAMPT, PTN, TNF, CALCR, VEGFA, GRN, IGF1, PSAP, PROS1, MIF
Column: mmc10.xlsx-Sheet1-pathway_name

Paper: PMC9793287
